Paper: PMC12341273
Gene lists read by software from the paper's tables and supplementary files (Rummagene). Names were converted to human gene symbols, whatever the organism studied; row order is not kept.

Column: 13023_2025_Article_3979.nxml-Table_2-Mutated_Genes
Genes (6): ACADM, G6PC1, GALT, GBA1, PAH, PDHA1
